Paper: PMC5362481
Source: Rummagene, which extracts columns of genes from supplementary tables. Genes are given as human symbols even where the study used another organism, and not in the table's order.

Column: oncotarget-08-15220.nxml--Gene_Symbol
Caption: We first used the HumanHT-1**2**  The top 20 genes down-regulated within dhC16-Cer treated KSHV+ BCBL-1 cells (vs vehicle-treated cells)HSPA6HSPA7DHRS2HIST2H2AA3HIST2H2AA4HSPA1BH2AFJRGS2GADD45BHIST2H2ACMIR1974CYP4F11ACTA2HIST1H1CRAB38KLHL13FOSBHIST1H4HSDSLLAMA5
Genes (18): CYP4F11 SDSL H2AJ FOSB RGS2 H1-2 LAMA5 KLHL13 H2AC20 H2AC18 ACTA2 DHRS2 GADD45B H2AC19 H4C8 HSPA6 HSPA1B RAB38
